Paper: PMC2951363
Gene lists read by software from the paper's tables and supplementary files (Rummagene). Names were converted to human gene symbols, whatever the organism studied; row order is not kept.

Column: pone.0013213.s004.xlsx-Endometrium-Gene_Official_Symbol
Caption: least-squares means for endometrium and blood, fold-change values and P values is presented in **File S1**  List of differentially expressed genes.(0.16 MB XLSX)  Click here for additional data file
Genes (525): TBC1D30 FOLR1 ENOX2 CCDC34 BARX2 PLD1 ABCB9 CRYL1 RCN1 RABGAP1 FCGRT TBC1D12 CREB3L2 GPR39 DLG5 CD96 NT5E MMAA RSRC1 CYB5A CLDN1 RBP1 RMND1 ERCC5 HKDC1 ADGRD1 C1QTNF5 FTL GSTA1 SPINT2 CNOT12 LAMC1 CYP27A1 DROSHA JUN C1QC MFAP5 CBX6 ADGRG1 EXO5 MRC2 EPHX2 RBMS3 VPS33A LMNA APOE MEGF10 PAGE4 PHLDB1 PSMD10 MRPL18 MARVELD1 GTF2A1 ZNF565 DKK1 MDFI IDH1 CRADD PAQR6 CLDN3 STK25 ORC3 RASEF TRPM8 KRT18 KIFAP3 HAND1 CCL8 SH2D3A CSH1 RASAL2 EPAS1 KRT7 ATP13A4 CYP4A11 RNF128 DENND2B SNX24 VCAM1 TSEN15 RNASE12 TMSB4X CTSA MSR1 ESM1 CRABP1 BEX3 CLDN8 AQP11 NME7 GABRP ALCAM PDK4 YAP1 DYNC1I1 RNASE1 SORBS2 ZNF704 GFRA4 MUC20 USHBP1 RAB13 CDH1 CHMP4A SOBP CCN2 CRYBA4 MARVELD2 CENPA CCL22 CALML5 SIPA1L2 TAF1 CD59 CFB DECR1 ATXN2L ZNF236 NDUFA13 NXPH3 KLHL42 ASPA SLC39A10 CORO1C CNN3 HIF1AN FGF1 ALDH1A1 NFIB RRAS MCCD1 OAF KLF6 SLC27A2 TCTA ECT2 APCDD1 AKR1C2 ALAD CD7 GNAS RGS2 KLRC2 S1PR3 THAP3 INHBB CNKSR3 TIPE3 EDNRB HSPA6 CGN CDH16 PAAF1 GALNT18 PRL HSPA1A HOXB6 FBF1 TFB1M DLG3 SH3D19 EGFLAM IMPACT ZNF462 FGB CRYAB IGFBP6 SPP1 KRT4 CREB5 PCCB ZNF7 CD82 PDPN NF1 SDC3 SLC1A1 AKR1B1 ALDH18A1 PCK1 GPHRA COMMD8 MDP1 CHPF ALOX12 CSTB CCDC50 FADS6 GINS1 FKBP9 CPA4 MAL2 MATK RHOC SMPD1 SLC17A5 UACA GFOD2 DLX6 COL1A2 ZNF503 PEPD ASAH1 COL23A1 CDH13 GSTM3 FOSB ADI1 REEP5 MAGED2 NECTIN4 ITGA6 AXL FIBIN ATOX1 PAWR ATF3 APLP2 PLD3 PTGS1 PYROXD2 ANK3 PPIC PRPF3 IGIP TTR MYO1D P3H4 TPD52 CST3 PID1 OVOL2 COL3A1 GPX4 ERBB3 GAMT BEND5 SNAP23 CBX1 PRPSAP1 SLCO2B1 STC1 DMD ATP5IF1 PSD3 HACL2 RAI14 COQ7 ARL6 TFRC DCN FGFBP1 AGRN SCD OGFOD2 AMOTL1 CALR3 ZKSCAN5 AK1 HDAC7 AKAP11 THY1 DDB1 PRR15L WNT10B CTSK ZNF219 SLC25A11 ARMC9 NKAPL PSEN1 CTSZ GZMB CYTH4 EPCAM OSBPL1A TFPI HES2 IGFL1 ZFYVE26 EPHB4 MMACHC CCBE1 PROS1 PCOLCE2 TSPAN1 TIMD4 CLU EEF2K VSIG4 FN3KRP LAMTOR2 P3H2 ANGPTL8 TUBA3C CALR GTF2I NR1H3 RAC3 B3GNT6 AGPAT5 ZNF623 NUCB2 IP6K3 CTSB CCL2 SAT2 CXCL14 KIR2DL1 TAX1BP3 MOB3B CSF1R REXO2 MRPL34 HOOK2 TUBB6 EMX2 KLHL27 RARRES1 RGN SLC39A7 ELF5 CTDSP1 HOXA5 HSPA1B EPS8 MEP1B CKB COMMD10 KRTCAP3 TNFRSF9 SERPINH1 CHRNA3 DSG2 DCDC2 SIL1 TMEM125 RBP4 PALLD OVCA2 CNPY2 CCN5 NKAP S100G NR2F6 RASSF6 TBC1D8B LOXL4 ZMYND15 LRP4 OLFML2B PHLDB3 CP FBLIM1 TM4SF18 AZGP1 LAGE3 TEAD1 ACADSB SLC44A4 WSCD2 STXBP1 SERPINA5 FBXO16 SLC7A10 C1QB RIMKLB ARNT2 SH3BGRL2 SAMD12 DPP4 MMP19 MMP12 ENAH RHBDL2 GIPC2 MYOC GGCT UCK2 FKBP2 PACSIN3 PAIP1 HDHD3 ATP6V1C2 MUC1 BANF1 TMEM106C PDGFB SRCIN1 DDAH2 PLAT CD2BP2 GATA2 VKORC1 BCL2L1 RNASE6 LANCL1 KRT8 TTLL12 CRABP2 TLR3 CTSL MRPS15 GCDH AR FLRT2 DTX1 DAD1 LMO7 HMOX1 ERCC1 ANG OCIAD2 GBA1 RAI2 ACP5 FOLR2 TM4SF1 JPH1 SLC4A4 VPS45 DDO PTGR2 PRLR SLC8A3 CLN8 LIN37 SCUBE2 MRC1 CFTR ARAP3 CCNA1 P4HA3 CLEC7A CITED1 GATM ASAP2 MPZL1 CH25H ATP6V1B1 FRMD4B TMEM116 EID2 MSX1 NPPC TCN2 GSTO1 TBKBP1 SASH1 DEAF1 HEXIM2 MYO1B PLA2G3 MYO6 FOS CST6 LDAF1 COA3 SLCO2A1 LTBR FOXA3 RAB34 GZMA ERAL1 NAA10 KCTD7 HOXA11 CD163 TOP2A GPD1L ZNF768 SMIM11 PPL TSPAN33 GJB1 FKBP7 AOX1 CNRIP1 APP FAM161A FZD3 ST14 OXTR TCAF1 CTTNBP2 RTN1 LYPD1 GPR34 C3AR1 TTK SIGLEC1 TMEM120B IDH3G PIGR TACSTD2 CES2 GGCX HSPA4 CEP41 RCN3 WDFY3 RILPL1 CCL24 RAB15 PKD2 MAPRE3 MSRB2 MME RHOBTB1 DSP ITGB6 C1QA LIPH MAPK3 PEBP4 CD63 NECTIN3 CAPS2 SCNN1G ATP12A TRIM31 CYP2U1 PSMD4 NIT2 RIPK4

Column: pone.0013213.s004.xlsx-Blood-Gene_Official_Symbol
Caption: least-squares means for endometrium and blood, fold-change values and P values is presented in **File S1**  List of differentially expressed genes.(0.16 MB XLSX)  Click here for additional data file
Genes (484): ITM2C XYLT1 STAC3 AGO2 KCNIP2 MACROH2A2 PLEKHH1 NSD3 UBL3 TIRAP ZNF410 REM2 CARS1 SUSD6 CA4 GTF2B GDPD1 CD200 MED6 MAEA ADAR GTPBP1 IL18RAP EPHX4 SHKBP1 ZNF518B SLC71A1 MAPRE1 CHAF1B MYNN CCDC22 GHSR RIOK3 DUS2 BCL7B PRMT9 TREML2 CSNK1E RBM15B KDM6A AGPAT2 PRKD3 DUSP1 SNRPN GRIA2 DGKH AGMAT TRAF3 ELOC DDX19B ZFP91 ZDHHC13 USP7 TATDN2 TTC36 CIDEB AZI2 COL17A1 CDC27 RAB11A PSMD12 CT47B1 SLC7A7 EID1 HDAC8 ZNF304 CREM SRGN REEP2 CREBBP SAMSN1 CRY2 AKAP8 PCIF1 ZNF783 DDA1 GBA2 ALOX15 VPS37B TINF2 TAP1 CKMT2 CSRNP2 DHX38 PITPNB SLC25A34 PKM ZBTB21 BLK ITGA4 DAAM1 RNASEH1 KHNYN PLAGL2 PTCRA FBRS LANCL2 GPR132 SAMD4B MAP3K8 MS4A1 CHRND SNX8 QKI DHDDS ECM2 POLR2J2 TMEM87B MPV17L2 ACTL6A FCRL5 EPG5 HDHD2 NFKBIZ USP3 RECQL SATB1 MAST1 SLC7A5 PPP1R2 BIRC6 MYL2 XPA SEC23B ASXL1 DDX25 TSPYL1 TSSC4 TBC1D14 TXNDC11 CCNE2 ZBTB41 CNNM4 FAM53B ELP6 BCL11A KMT2A PML POLB TSPO TCFL5 ARHGAP27 NUMB USP40 PRKAA1 PPP1R15B NRROS PICALM CDS2 CCDC83 ANKRD28 ZCCHC2 PCCA DIAPH1 ELP2 PER1 STAT1 ABHD5 DNAJB6 POP4 ALKBH2 NSUN5 SERPINB2 TGIF1 PNKD BTN3A1 ABTB2 HPSE PABIR1 FBXO34 ZBTB39 TIMM17A ABI1 INPP5K RASGRP4 IKZF5 ANKRD52 GNG4 FCRL3 UBE2B SACS HIVEP3 CAD PTX3 DGKZ CDKL2 SULT4A1 PRCC ADGRG5 IFNAR1 AFG2A DHX58 TIMM44 EAF1 DUSP12 UBE2Q1 STAT5B SLAMF1 MAFK OLR1 EIF3F NABP1 MATR3 CLCF1 EDEM1 E2F5 NUP98 PHACTR1 IPMK MSRB1 KLHL3 UPK1A SPIRE2 KLF13 CD80 B3GNT5 ARL4A ASB6 MGAT5 PIK3R3 TUT4 KCTD18 RABGEF1 HYAL2 OIP5 GTSF1 EXO1 C1GALT1 LRCH1 U2AF1 MSL2 RALGAPB SEC61A2 ANKMY2 FOXO3 CHERP BAG6 RAP2B CDK17 MCM8 ARNT FAS PPP1R16B STAT5A OPN1SW BICRA MAFG COX15 MYBPC2 MYH10 SH3GLB2 MAP2K3 RFX2 GRB2 NIPA2 PIAS2 MRPS23 JMJD1C PLAC8 CDK5R1 FAM241A NOC3L NLRC5 PPTC7 PXN SPIB CXCR2 ENY2 CASK STAG3 TNFRSF10B UBR7 PITPNA UTP4 SMARCA5 MRPL57 HECW2 UBE2W VCPIP1 GPN2 TRIM25 MYO1H MICB HIGD1A RELA PRKCB PPIL1 SNAI1 PMEL CSTF3 CIB4 ING3 RUNX1 CPT1C BTF3L4 ARID5B DYNC1LI2 ODF2 SRSF5 TWF1 VAC14 PLA2G7 IRF1 UFM1 MCPH1 CNOT7 PLXNC1 CABYR FOXO4 SLC12A2 DCTN6 AKAP13 BAP1 KLHDC7A DENND3 MAP2K4 TP53RK MGAT4A FOXD2 CD22 ZBTB44 CENPM HS3ST6 ZNF618 ARHGAP26 ZBTB7B PGM2 PPP2R5B NR1H2 POU2AF1 PEX7 COX10 LYSMD2 TOR1A MRPL39 YTHDF3 CHAMP1 PFKFB4 CNOT2 CFAP184 DMTF1 JRKL ROPN1L OSBP CYTH1 NHSL2 ETF1 CALCB IDO1 ATOSA RBBP8 ZMYM6 BTBD7 ZNF236 NAPB SNURF RFX3 CPT1A IFIH1 ZBTB10 CBX7 FAF2 WDR59 KTN1 MRTFB CCNK ANKRD11 SSH2 MAP1S ELL2 TAC3 TNRC6B NCOA3 RAD54L NEURL4 TANK SIN3A FXYD3 KLF8 FBXL3 REV1 MYL11 RAB3A TAF4B PDIK1L FAR1 KLF16 CDKAL1 ASIC1 GIGYF1 RET RAB11FIP1 NUS1 SNX30 RPS27 TREX1 DESI2 HERC6 PIK3R5 ENTPD4 CDC14B PRKCI PCGF1 CCR3 PDHB ZFX JOSD1 LRRC59 MCRS1 PPP2CA MYB XDH NR1D2 FLVCR1 BCAS4 PPIL4 CNIH4 CSNK1A1 PRPF38A TTPAL SFT2D3 SYNGR3 BTN2A2 DND1 ZNF227 RABIF NCK1 COQ8B SLMAP PROSER1 CDKN1A STAT3 SSR1 TMEM175 ARHGAP35 FGD6 RARA ERP27 TADA2B KCNJ13 TNFRSF1B SF3B6 PAFAH2 CRLF2 TRA2B SPRTN DCAF5 ADGRE3 DDX3Y VIRMA FYN ZC3H12A MTMR3 RYBP C18orf32 PPARD PLEKHM2 RPP38 CCNE1 MAP4K2 PFKFB3 SLCO4A1 PHF7 PAG1 FEM1C ASH1L CHIC1 ZCCHC4 PAQR3 TAF11 NUP210 EXOC4 KCNF1 WTAP CSNK1A1L KLHL2 PDZD2 NEB IL17RA JADE1 BTBD1 ALYREF MTHFD2L ZBED4
